Source: Rummagene, which extracts columns of genes from supplementary tables. Genes are given as human symbols even where the study used another organism, and not in the table's order.

Genes (9): APBA2, STX1A, SERPINI1, UBE3A, DOC2A, RAI1, MAPK3, CHL1, SLC12A6
Column: AJMG-168-97-s001.doc-3-Unnamed_0
Caption: Supporting Information  Click here for additional data file

Genes (6): UBE3A, NDN, RAI1, GTF2IRD1, SERPINI1, SLC12A6
Column: AJMG-168-97-s001.doc-4-Gene
Caption: Supporting Information  Click here for additional data file

Paper: PMC4833176
